Paper: PMC10225123
Gene lists read by software from the paper's tables and supplementary files (Rummagene). Names were converted to human gene symbols, whatever the organism studied; row order is not kept.

Column: peerj-11-15437-s011.xlsx-Sheet1-Gene
Caption: Primer sequences for qPCR analysis  Click here for additional data file
Genes (5): C1QB, HLA-DPA1, IRF8, ITGAM, ITGB2

Column: peerj-11-15437-s004.xlsx-Sheet1-Gene_Symbol
Caption: DEGs selecA list of input genes for the String database  Click here for additional data file
Genes (455): A2M, ACKR1, ACKR3, ACOT11, ACP5, ACSL4, ACSM5, ACTR2, ADCY7, ADIRF, AGR2, ALDH1A3, ALDH3A2, ALDH4A1, ALDOB, ALOX5, ANXA1, ANXA2, ANXA3, ANXA5, AOC1, APOBEC3B, APOBEC3G, APOC3, APOH, APOLD1, ARHGDIB, ARPC1B, ARPC3, ARSF, ASB9, ASNS, ASPA, AVPI1, AXL, BAIAP2, BAZ1A, BHLHE41, BIRC3, BLNK, BRD7, BST2, BTD, C1QA, C1QB, C1R, C1RL, C1S, C1orf105, C3, C7, CAPG, CAPN6, CASP1, CASP4, CCL19, CCL2, CCL20, CCL5, CCR2, CD163, CD1C, CD2, CD36, CD3D, CD44, CD47, CD48, CD52, CD53, CD69, CD83, CD9, CDH11, CEL, CELF2, CEP57, CES2, CES3, CFH, CGA, CHST15, CIDEB, CLDN8, CLEC10A, CLEC2B, CLEC4A, CLEC7A, CLU, COL15A1, COL1A2, COL3A1, COL4A1, COL6A3, COMP, CORO1A, COX7A1, CPA3, CREM, CRIP1, CRISPLD2, CROCC, CSF2RB, CST6, CSTA, CSTB, CTSS, CX3CR1, CXCL1, CXCL6, CXCL9, CYFIP2, CYP27B1, CYP46A1, CYP4F12, CYTIP, DACT1, DCK, DCLK1, DCXR, DDOST, DEFB1, DIP2C, DNMT3L, DOK5, DSE, DUSP9, DYRK2, EAF2, ECPAS, ECT2, EFHD1, EFNB2, EGF, ENAH, ESPL1, ESRRG, ESYT1, ETNPPL, ETV1, EVI2A, EVI2B, F11, FABP5, FAM184A, FBP1, FCER1A, FCGR2A, FCGR2B, FCGR3B, FCHSD2, FCN1, FGF9, FGL2, FHL1, FHL2, FKBP11, FLI1, FLRT3, FMO3, FMO4, FMO5, FOSB, FSTL1, FTCD, FZD1, FZD2, FZD7, G6PC1, GAD1, GADD45G, GBP2, GHR, GLIPR1, GLYAT, GMFG, GNB5, GPC4, GPC5, GPNMB, GRIP2, GUCY1A1, GZMA, GZMK, HAAO, HCLS1, HDAC9, HIF3A, HLA-B, HLA-DMA, HLA-DPA1, HLA-DPB1, HLA-DQA1, HLA-DQB1, HLA-DRA, HLA-G, HOOK2, HOPX, HRG, HRH1, HS3ST1, HTR2B, HYAL1, ICAM1, IFI16, IFI44L, IFITM2, IFITM3, IFNGR1, IGFBP6, IGSF6, IL10RA, IL7R, ILF2, IRF8, IRF9, ISG20, ITGA4, ITGAM, ITGB2, ITGB3, ITM2C, JAK1, JCHAIN, KCNN2, KDELR3, KL, KLHL21, KLK1, KLRB1, KNG1, KRT19, LAMC2, LAMP3, LAPTM5, LCN2, LCP2, LEFTY1, LGALS13, LHFPL6, LHPP, LOXL1, LPGAT1, LPL, LTB, LTF, LUM, LY75, LY86, LY96, LYZ, M6PR, MAFB, MARCKSL1, MAST4, MCUB, MCUR1, MELK, METTL1, MGP, MICAL2, MID1, MMP7, MNDA, MNS1, MOXD1, MPHOSPH8, MPZL2, MRC1, MS4A4A, MS4A6A, MST1, MTARC2, MTHFD2, MX1, MYC, MYOF, NAP1L1, NCF2, NELL1, NEU1, NFIB, NIBAN1, NLGN4X, NMI, NR0B2, NR1I3, NRP1, NXN, OPCML, P2RY14, PAK2, PCLAF, PDIA6, PDLIM1, PECAM1, PFN1, PGK1, PIPOX, PLA2G4A, PLAAT4, PLAC8, PLEK, PLEKHA1, PLK2, PLP2, PLSCR1, POGLUT2, PON2, PON3, POSTN, PPIB, PPP1R16B, PRKX, PROC, PROM1, PROZ, PSAP, PSD3, PSMB10, PSMB8, PSMB9, PTBP3, PTGER3, PTP4A2, PTPRC, PTPRD, PTPRE, PVALB, PXDN, PXMP2, PYCARD, QPCT, RAB31, RAI2, RALYL, RAN, RAP2B, RARRES1, RASSF2, RB1, RBBP4, RBP4, RCN1, REG1A, RENBP, RGS4, RGS7, RHOA, RITA1, RNASE1, RNASE6, RND3, RNF186, RPAP3, RPS3, RTN1, S100A4, SAE1, SAMSN1, SCGB1D2, SCRN1, SELL, SELPLG, SERPINA3, SERPINA6, SERPINE2, SERPINF2, SERPING1, SETX, SFRP1, SIGIRR, SKAP2, SLAMF8, SLC16A7, SLC26A2, SLC2A10, SLC2A4RG, SLC39A4, SLC46A3, SLC4A1, SLPI, SMARCD3, SNF8, SNW1, SOCS2, SOX9, SPARC, SPATA2L, SPRY1, SRGN, SRPX, STK10, STRA6, SWAP70, SYK, TAC1, TACR1, TCEAL2, TCF15, TES, TFPI2, TGFB2, TGFBI, TGM2, THBS1, THBS2, THY1, THYN1, TIMP1, TLR1, TLR7, TMEM45A, TMSB10, TMSB4X, TNC, TNFAIP2, TNFAIP6, TNFAIP8, TNFRSF17, TPBG, TPM1, TRIM16, TRIM22, TRPM3, TSKU, TSPAN1, TSPAN13, TUBA1A, TUBA1B, TUBB, TUSC3, TYROBP, TYRP1, UBE2J1, UMOD, UPB1, VCAM1, VCAN, VIM, VLDLR, VSIG4, VTCN1, VWF, WFDC2, WNT10B, WNT5A, YBX3, YLPM1, YWHAH, ZEB2, ZGPAT, ZKSCAN7, ZNF264, ZNF652

Column: peerj-11-15437-s002.xls-Sheet1-Name
Caption: The level of group expression difference of the selected genes in GSE30122  Click here for additional data file
Genes (20): BST2, C1QB, CCL2, GBP2, HLA-B, HLA-DMA, HLA-DPA1, HLA-DPB1, HLA-DRA, HLA-G, IFITM2, IFITM3, IRF8, IRF9, ISG20, ITGAM, ITGB2, MX1, PSMB8, PTPRC
